Paper: PMC4669488
Source: Rummagene, which extracts columns of genes from supplementary tables. Genes are given as human symbols even where the study used another organism, and not in the table's order.

Column: srep17671.nxml--Unnamed_0
Caption: known to be specific for each enzyme. The data of CYP activities shown in **Table 2**  Metabolic activities of the individual CYP enzymes in human livers (n = 78)CYP1A2Range95% PICYP2A6CYP2B6CYP2C8CYP2C9CYP2C19CYP2D6CYP2E1CYP3A4/5
Genes (8): CYP1A2 CYP2A6 CYP2B6 CYP2C19 CYP2C8 CYP2C9 CYP2D6 CYP2E1
